Paper: PMC12401289
Source: Rummagene, which extracts columns of genes from supplementary tables. Genes are given as human symbols even where the study used another organism, and not in the table's order.

Column: medi-104-e44105.nxml-Table_1-Plasma_protein; medi-104-e44105.nxml-Table_2-Exposure_factor
Genes (22): LBP, CHAD, ACP2, RAB6B, MFNG, DLL4, LRP4, PLEKHA1, TIMP4, UGDH, CXCL10, ICAM2, C1orf198, ST3GAL6, EPHB6, STAMBP, BPIFA2, ADAMTSL1, NPTXR, POMC, F9, MIMS1
